Paper: PMC6029758
Source: Rummagene, which extracts columns of genes from supplementary tables. Genes are given as human symbols even where the study used another organism, and not in the table's order.

Column: pone.0198757.s001.docx-0-Cytokine_pg_ml
Caption: IL-4, IL-6, IL-7, IL-12p70, IL-17, G-CSF, MCP-1, or lysozyme between AILD patients and HCs (**S1 Table**)  Levels of non-significant cytokines in the saliva of HCs and patients with AIH or PBC.(DOCX)  Click here for additional data file
Genes (9): IL10 IL5 IL7 IL13 CCL2 IL4 IL17A IL6 IL2
